Source: Rummagene, which extracts columns of genes from supplementary tables. Genes are given as human symbols even where the study used another organism, and not in the table's order.

Genes (28): TNFSF14 TNFRSF18 P2RX7 IL27 TLR3 HCAR2 IFNA2 TLR4 PF4 MAPK1 TGFB1 EIF2AK2 JUN RELA IFNG IL1A IFNL1 FOXO1 TNF ERBB2 TGM2 MAP3K7 CD40LG JAG2 CD40 IRF1 TAB1 IL1RN
Column: main.nxml--Upstream_regulator
Caption: IL-27 showed 7, 3.2, 3.0, 5.8, 4.4 and 3.1 fold upregulation, as shown in **Table 3**  Summary of the most significant differentially regulated genes/gene clusters in PD-1H overexpressed monocytesTNFMAPK1IFNGTGM2IFNL1IFNA2Interferon alphaIL27TGFB1CD40LGImmunoglobulinCD40NFκB (complex)ERBB2RELAFOXO1TLR4JnkMAP3K7IRF1TAB1IL1RNIL1AmiR-155-5p (miRNAs w/seed UAAUGCU)Fcer1P38 MAPKJUNPF4HCAR2EIF2AK2P2RX7TNFSF14TLR3IL1βJAG2TNFRSF18

Paper: PMC5842328
